Paper: PMC5668937 (part 1 of 2)
Source: Rummagene, which extracts columns of genes from supplementary tables. Genes are given as human symbols even where the study used another organism, and not in the table's order.

Column: supp_gr.223313.117_Supplemental_Tables.xlsx-Table_S4-Unnamed_1
Caption: Supplemental Material
Genes (462): ABAT, ABCC9, ACKR3, ACTB, ACTG1, ADCYAP1R1, ADGRL2, ADGRV1, ADNP, ADRM1, AGO1, AK4, AKAP9, AKT3, ALDOC, ALPL, ALYREF, ANK2, ANK3, ANKRD10, ANKRD40, ANP32E, ANXA2, APOBEC3C, APRT, ARHGAP21, ARL4A, ARPC4, ARRDC3, ARRDC4, ASH1L, ATP1A2, ATP1B2, ATP2B4, ATP9A, AUNIP, AXL, B4GALT1, BAZ2B, BBX, BCL11A, BLOC1S6, BNIP3, BNIP3L, BPTF, BRD8, BSDC1, BTG1, C3orf52, CA4, CADPS, CALR, CAPZA1, CARMIL1, CASP2, CBX5, CCN2, CCNI, CD46, CD74, CDC42, CDH6, CDKN1C, CDON, CDPF1, CDX2, CENPF, CEP85L, CEP95, CEP97, CHCHD4, CHP1, CKB, CLASP2, CLEC3A, CLRN1, CNOT9, CNP, COLGALT1, CPNE4, CSRNP3, CTNND2, CTTN, CXCR4, CXXC4, DAAM1, DBX2, DCAF7, DCC, DCX, DDIT3, DDR1, DENND5A, DHRS3, DLK1, DNAJC3, DNER, DRAXIN, DSP, DST, DTX4, DUSP10, DUSP6, EBF2, ECHS1, EDNRB, EFNA5, EGF, EIF1B, EIF2S3, EIF4A2, EIF4EBP2, EIF5A, ELAVL4, ENC1, ENO1, ENO2, ENPP2, EPHA3, ERBB4, ETNK1, ETV5, EYA3, F3, FABP7, FAM162A, FAM171B, FAM234B, FAM241A, FANCD2, FAT4, FDFT1, FDPS, FEN1, FGFR2, FNDC10, FOXK1, FREM1, FRZB, FSIP2, FZD7, GAD1, GALP, GAP43, GFRA1, GINS2, GNG3, GOLIM4, GPC3, GPI, GPM6B, GRIA2, GRID2, H2AZ1, HERC1, HK2, HMGA2, HMGCR, HMGCS1, HMGN2, HNRNPH1, HOXA10, HOXA3, HOXA4, HOXA5, HOXC10, HOXD3, HS3ST3B1, HS6ST1, HSPA4L, IDI1, IGFBP5, INHBB, INSIG2, ISOC1, ITGA2, ITGB8, JAG1, JAKMIP2, JAM2, JAZF1, KCNH8, KDM3A, KIAA1328, KIF5A, KLF10, KLF7, KLHL24, KLHL28, KMT2C, KRT18, LAMP5, LCOR, LDB3, LDLR, LETM1, LGI1, LIFR, LIMCH1, LIN28A, LIX1, LRIG3, LRRC8B, LRRN1, LSM12, LUM, LY6G6F-LY6G6D, MAB21L3, MAF, MAGED1, MAP2, MAP6, MAPK10, MARCHF6, MASP1, MCM3, MCM4, MCM7, MDK, MEGF10, MEIS2, METTL1, MID1, MINDY2, MKRN3, MLLT11, MLST8, MMP2, MORC4, MORF4L1, MOXD1, MSMO1, MSX1, MSX2, MTF2, MTHFD2, MTMR7, MTUS1, MYD88, MYEF2, MYH10, NAA15, NASP, NAV3, NCAM1, NDUFB4, NEBL, NEDD4, NEDD9, NEUROD4, NFIA, NFIB, NHLH1, NHLH2, NKTR, NMNAT2, NMRAL1, NOVA1, NPM1, NR6A1, NREP, NRXN1, NT5DC3, NTRK2, NUP155, NUTF2, NXPH2, OGA, OPHN1, ORC4, P4HA1, PAFAH1B2, PAK3, PAQR3, PAX3, PAX5, PAX6, PAX7, PBX1, PCDH15, PCDH17, PCDH9, PCLO, PCSK2, PDE1A, PDK1, PDLIM3, PGGT1B, PGK1, PIAS1, PIP5K1B, PJA2, PLD2, PLP1, PLXNA2, PMEL, PNISR, POU2F2, POU3F2, PPP1R17, PREPL, PRKD1, PRPS2, PRTG, PSEN2, PSMB4, PSMG3, PTGR3, PTPRS, RAB38, RAP2B, RARB, RB1CC1, RBM25, RBM26, RBM6, RBP1, RFX3, RGPD1, RGPD2, RGPD5, RGS10, RHBDF1, RHBDL3, RND3, RO60, ROBO1, RPL37, RPL8, RPS27, RRP15, RTN4, RUFY3, RUNX1T1, S100A11, SAR1A, SAT1, SBF2, SCAMP1, SCD, SCUBE2, SCUBE3, SEMA5A, SEMA6D, SENP7, SEPTIN11, SET, SFRP1, SFRP2, SGIP1, SHISA9, SKIL, SLC18A1, SLC1A2, SLC25A36, SLC25A5, SLC2A3, SLC35F2, SLC8A1, SLITRK2, SMIM14, SNCG, SOX11, SOX4, SOX9, SPAG9, SPARC, SPRY1, SPRY2, SPTAN1, SREBF2, SRGAP3, SRP9, SRPRB, SRSF3, SRSF6, ST18, STARD4, STMN1, STMN2, STMN4, STOX2, STRN3, SULT1B1, SYT11, SYT4, TAGLN, TAGLN3, TBC1D8B, TCF12, TCF4, TET2, TFAP2A, TFAP2B, TGFA, TGFBI, THSD7A, TLK1, TMED4, TMEM176B, TMEM33, TMEM45A, TMEM47, TMSB4X, TNC, TOP2B, TOR1AIP2, TOX, TOX3, TPI1, TPPP3, TRA2A, TRIM59, TRIM71, TRPS1, TSHZ1, TSPAN18, TSPYL1, TSTD1, TTC3, TUB, TUBA1A, TUBA1C, TUG1, TUT4, UBA6, UBB, UBC, UBE2H, UGT2B7, USP22, VAMP5, VCAM1, VIM, WDPCP, WNT5A, WSB1, WTAP, XRN1, XYLT2, YWHAE, ZC2HC1A, ZC3H11D, ZC3H4, ZEB1, ZEB2, ZFHX3, ZFHX4, ZIC1, ZIC4, ZKSCAN1, ZMAT3, ZNF292, ZNF439, ZNF518A, ZNF518B, ZNF536, ZNF638, ZNF827, ZNF91, ZWINT, ZZEF1

Column: supp_gr.223313.117_Supplemental_Tables.xlsx-Table_S4-Unnamed_2
Caption: Supplemental Material
Genes (466): ABAT, ABCC9, ACKR3, ACTB, ACTG1, ADCYAP1R1, ADGRL2, ADGRV1, ADNP, ADRM1, AGO1, AK4, AKAP9, AKT3, ALDOC, ALPL, ALYREF, ANK2, ANK3, ANKRD10, ANKRD40, ANP32E, ANXA2, APOBEC3C, APRT, ARHGAP21, ARL4A, ARPC4, ARRDC3, ARRDC4, ASH1L, ATP1A2, ATP1B2, ATP2B4, ATP9A, AUNIP, AXL, B4GALT1, BAZ2B, BBX, BCL11A, BLOC1S6, BNIP3, BPTF, BRD8, BSDC1, BTG1, C3orf52, CA4, CADPS, CALR, CAPZA1, CARMIL1, CASP2, CBX5, CCN2, CCNI, CD46, CD74, CDC42, CDH6, CDKN1C, CDON, CDPF1, CDX2, CENPF, CEP85L, CEP95, CEP97, CHCHD4, CHP1, CKB, CLASP2, CLEC3A, CLRN1, CNOT9, CNP, COLGALT1, CPNE4, CSRNP3, CTNND2, CTTN, CXCR4, CXXC4, DAAM1, DBX2, DCAF7, DCC, DCX, DDIT3, DDR1, DENND5A, DHRS3, DLK1, DNAJC3, DNER, DRAXIN, DSP, DST, DTX4, DUSP10, DUSP6, EBF2, ECHS1, EDNRB, EFNA5, EGF, EIF1B, EIF2S3, EIF4A2, EIF4EBP2, EIF5A, ELAVL4, ENC1, ENO1, ENO2, ENPP2, EPHA3, ERBB4, ETNK1, ETV5, EYA3, F3, FABP7, FAM162A, FAM171B, FAM234B, FAM241A, FANCD2, FAT4, FDFT1, FDPS, FEN1, FGFR2, FNDC10, FOXK1, FREM1, FRZB, FSIP2, FZD7, GAD1, GALP, GAP43, GFRA1, GINS2, GNG3, GOLIM4, GPC3, GPI, GPM6B, GRIA2, GRID2, H2AZ1, HERC1, HK2, HMGA2, HMGCR, HMGCS1, HMGN2, HNRNPH1, HOXA10, HOXA3, HOXA4, HOXA5, HOXC10, HOXD3, HS3ST3B1, HS6ST1, HSPA4L, IDI1, IGFBP5, INHBB, INSIG2, ISOC1, ITGA2, ITGB8, JAG1, JAKMIP2, JAM2, JAZF1, KCNH8, KDM3A, KIAA1328, KIF5A, KLF10, KLF7, KLHL24, KLHL28, KMT2C, KRT18, LAMP5, LCOR, LDB3, LDLR, LETM1, LGI1, LIFR, LIMCH1, LIN28A, LIX1, LRIG3, LRRC8B, LRRN1, LSM12, LUM, MAB21L3, MAF, MAGED1, MAP2, MAP6, MAPK10, MARCHF6, MASP1, MCM3, MCM4, MCM7, MDK, MEGF10, MEIS2, METTL1, MID1, MINDY2, MKRN3, MLLT11, MLST8, MMP2, MORC4, MORF4L1, MOXD1, MSMO1, MSX1, MSX2, MT-ATP6, MT-CO2, MT-CYB, MT-ND1, MT-ND2, MTF2, MTHFD2, MTMR7, MTUS1, MYD88, MYEF2, MYH10, NAA15, NASP, NAV3, NCAM1, NDUFB4, NEBL, NEDD4, NEDD9, NEUROD4, NFIA, NFIB, NHLH1, NHLH2, NKTR, NMNAT2, NMRAL1, NOVA1, NPM1, NR6A1, NREP, NRXN1, NT5DC3, NTRK2, NUP155, NUTF2, NXPH2, OGA, OPHN1, ORC4, P4HA1, PAFAH1B2, PAK3, PAQR3, PAX3, PAX5, PAX6, PAX7, PBX1, PCDH15, PCDH17, PCDH9, PCLO, PCSK2, PDE1A, PDK1, PDLIM3, PGGT1B, PGK1, PIAS1, PIP5K1B, PJA2, PLD2, PLP1, PLXNA2, PMEL, PNISR, POU2F2, POU3F2, PPP1R17, PREPL, PRKD1, PRPS2, PRTG, PSEN2, PSMB4, PSMG3, PTGR3, PTPRS, RAB38, RAP2B, RARB, RB1CC1, RBM25, RBM26, RBM6, RBP1, RFX3, RGPD1, RGPD2, RGPD5, RGS10, RHBDF1, RHBDL3, RND3, RO60, ROBO1, RPL37, RPL8, RPS27, RRP15, RTN4, RUFY3, RUNX1T1, S100A11, SAR1A, SAT1, SBF2, SCAMP1, SCD, SCUBE2, SCUBE3, SEMA5A, SEMA6D, SENP7, SEPTIN11, SET, SFRP1, SFRP2, SGIP1, SHISA9, SKIL, SLC18A1, SLC1A2, SLC25A36, SLC25A5, SLC2A3, SLC35F2, SLC8A1, SLITRK2, SMIM14, SNCG, SOD2, SOX11, SOX4, SOX9, SPAG9, SPARC, SPRY1, SPRY2, SPTAN1, SREBF2, SRGAP3, SRP9, SRPRB, SRSF3, SRSF6, ST18, STARD4, STMN1, STMN2, STMN4, STOX2, STRN3, SULT1B1, SYT11, SYT4, TAGLN, TAGLN3, TBC1D8B, TCF12, TCF4, TET2, TFAP2A, TFAP2B, TGFA, TGFBI, THSD7A, TLK1, TMED4, TMEM176B, TMEM33, TMEM45A, TMEM47, TMSB4X, TNC, TOP2B, TOR1AIP2, TOX, TOX3, TPI1, TPPP3, TRA2A, TRIM59, TRIM71, TRPS1, TSHZ1, TSPAN18, TSPYL1, TSTD1, TTC3, TUB, TUBA1A, TUBA1C, TUG1, TUT4, UBA6, UBB, UBC, UBE2H, UGT2B7, USP22, VAMP5, VCAM1, VIM, WDPCP, WNT5A, WSB1, WTAP, XRN1, XYLT2, YWHAE, ZC2HC1A, ZC3H11D, ZC3H4, ZEB1, ZEB2, ZFHX3, ZFHX4, ZIC1, ZIC4, ZKSCAN1, ZMAT3, ZNF292, ZNF439, ZNF518A, ZNF518B, ZNF536, ZNF638, ZNF827, ZNF91, ZWINT, ZZEF1

Column: supp_gr.223313.117_Supplemental_Tables.xlsx-Table_S5-Unnamed_1
Caption: Supplemental Material
Genes (170): ACTB, ACTG1, AHCY, AKAP12, AKIRIN1, ALMS1, AP1S2, APOO, ARRDC3, ATP1A2, ATP1B2, B2M, B3GALT1, B4GALT6, BBS4, BRI3BP, BRIX1, C3orf52, CA14, CCND2, CDH6, CDX2, CELF1, CEP162, CNTNAP2, COG8, COL14A1, CPVL, CRABP1, CSRNP3, DLG1, DPPA4, DSC2, DSP, DTX4, DUSP6, DYRK2, EFNA5, ENTREP3, FAM120B, FBXL4, FKBP5, FREM1, GANAB, GRB10, HACD2, HOXA3, HOXB3, HOXB4, HOXB7, HOXC10, HOXC8, HOXC9, HOXD3, HS3ST3B1, HSPH1, IFITM1, IKBIP, INPP5B, INSR, IRX2, IRX3, JKAMP, KCNJ6, KCTD10, KIF21A, KLHL18, KREMEN1, L1TD1, LAMC1, LAPTM4A, LMO3, LRIG1, LY6G6D, LY6G6F-LY6G6D, LYPLA2, LYSMD1, MANF, MAPK1IP1L, MED23, MEIS1, MEIS2, MLEC, MLLT3, MRE11, MRPL15, MRPS6, MTFR1, NCALD, NCKAP5, NFE2L1, NID1, NKIRAS1, NR6A1, NRBF2, NRP2, NTM, NUDT19, OAT, ODC1, PAX6, PCDH15, PDE3B, PHYHIPL, PLAT, POLR1C, PON2, POU6F2, PPP1CB, PRTG, PTAR1, PTCHD4, RAB3B, RABGGTB, RCN1, RCN2, RNF14, RNF168, S100A11, SALL1, SALL3, SAR1B, SAT1, SEC63, SEMA3A, SEMA6A, SEPTIN11, SF3B3, SFRP2, SGCE, SKIDA1, SLC2A1, SLIT2, SNX6, SPARC, ST6GAL2, STMN1, SULT1C4, SYNGR1, TBX15, TGFBI, TIPE1, TMEM132B, TMEM167A, TMEM47, TMSB15B, TMSB4X, TMTC3, TSNAX, TSPAN18, TUBA1A, TUG1, UGCG, UGT2B7, UGT8, USF3, USP3, UTP15, VRK3, WNT5A, XKR4, ZBED5, ZIC2, ZIC5, ZKSCAN1, ZKSCAN3, ZNF197, ZNF302, ZNF649, ZWINT

Column: supp_gr.223313.117_Supplemental_Tables.xlsx-Table_S5-Unnamed_2
Caption: Supplemental Material
Genes (169): ACTB, ACTG1, AHCY, AKAP12, AKIRIN1, ALMS1, AP1S2, APOO, ARRDC3, ATP1A2, ATP1B2, B2M, B3GALT1, B4GALT6, BBS4, BRI3BP, BRIX1, C3orf52, CA14, CCND2, CDH6, CDX2, CELF1, CEP162, CNTNAP2, COG8, COL14A1, CPVL, CRABP1, CSRNP3, DLG1, DPPA4, DSC2, DSP, DTX4, DUSP6, DYRK2, EFNA5, ENTREP3, FAM120B, FBXL4, FKBP5, FREM1, GANAB, GRB10, HACD2, HOXA3, HOXB3, HOXB4, HOXB7, HOXC10, HOXC8, HOXC9, HOXD3, HS3ST3B1, HSPH1, IFITM1, IKBIP, INPP5B, INSR, IRX2, IRX3, JKAMP, KCNJ6, KCTD10, KIF21A, KLHL18, KREMEN1, L1TD1, LAMC1, LAPTM4A, LMO3, LRIG1, LY6G6D, LYPLA2, LYSMD1, MANF, MAPK1IP1L, MED23, MEIS1, MEIS2, MLEC, MLLT3, MRE11, MRPL15, MRPS6, MTFR1, NCALD, NCKAP5, NFE2L1, NID1, NKIRAS1, NR6A1, NRBF2, NRP2, NTM, NUDT19, OAT, ODC1, PAX6, PCDH15, PDE3B, PHYHIPL, PLAT, POLR1C, PON2, POU6F2, PPP1CB, PRTG, PTAR1, PTCHD4, RAB3B, RABGGTB, RCN1, RCN2, RNF14, RNF168, S100A11, SALL1, SALL3, SAR1B, SAT1, SEC63, SEMA3A, SEMA6A, SEPTIN11, SF3B3, SFRP2, SGCE, SKIDA1, SLC2A1, SLIT2, SNX6, SPARC, ST6GAL2, STMN1, SULT1C4, SYNGR1, TBX15, TGFBI, TIPE1, TMEM132B, TMEM167A, TMEM47, TMSB15B, TMSB4X, TMTC3, TSNAX, TSPAN18, TUBA1A, TUG1, UGCG, UGT2B7, UGT8, USF3, USP3, UTP15, VRK3, WNT5A, XKR4, ZBED5, ZIC2, ZIC5, ZKSCAN1, ZKSCAN3, ZNF197, ZNF302, ZNF649, ZWINT

Column: supp_gr.223313.117_Supplemental_Tables.xlsx-Table_S5-Unnamed_9
Caption: Supplemental Material
Genes (403): A2M, ABCA1, ABLIM1, ACKR3, ACOX1, ADAR, ADGRE2, AGO1, AHNAK, ALPL, AMER2, AMOT, ANK2, ANKFY1, ANO5, ANP32E, APC, APOBEC3F, ARK2C, ARK2N, ARL4A, ARNT, ASCL1, ASPM, ASXL1, ASXL3, ATAT1, ATOSA, AURKB, AXL, B4GALT4, BIRC5, BPNT1, BTG2, CAMK2D, CAMK2N1, CBFA2T2, CCDC14, CCDC15, CCDC28A, CCN2, CCNB2, CCNG2, CCNT1, CD200, CD59, CDC25B, CDCA2, CDH11, CDH4, CDH6, CDH7, CDK5RAP1, CDKN1C, CDX2, CDYL, CENPF, CENPL, CEP70, CEP78, CGNL1, CHD7, CHP1, CHST3, CKAP2, CKAP2L, CKB, CLIP1, CLIP3, CNKSR3, COL11A1, COL9A1, COLGALT1, COQ9, COTL1, CRABP1, CRB1, CSPG5, DAB2, DCAF12, DCPS, DCX, DDAH1, DDX5, DGKB, DLL1, DLL3, DMPK, DNAJC12, DNMBP, DOCK6, DPYSL3, DSP, DST, DSTYK, DUSP6, DYNLL2, EBF1, EFNA5, EFR3A, EIF3B, EIF4ENIF1, EIPR1, ELAVL2, ELK3, ELL2, EME1, ENO1, EOGT, EPHA2, EPHB1, EPHB2, ESPL1, EZR, FAM114A1, FAM234B, FANCD2, FANCI, FASTKD4, FBN1, FGD4, FGF12, FNDC5, FOXM1, FYN, FYRD1, GAA, GAMT, GART, GLUL, GPATCH11, GPR155, GPR19, GPX8, GRIA1, GSE1, H2AZ1, H2AZ2, HEG1, HELQ, HES2, HES6, HIF1A, HJURP, HMGA2, HMGB1, HMGB2, HMGCS1, HMGN2, HMGXB4, HMMR, HOXC8, HS3ST3B1, HSP90AA1, HSP90AB1, HSPA5, HUS1, ID2, IFITM1, IGBP1, IGFBP5, IMMT, IRF2, ITFG1, ITPKB, JAM2, JRK, JRKL, KAT7, KIF11, KIF20A, KLHDC8A, KLHL28, LACTB, LARP1, LDHA, LPAR6, LRRN1, MAGEE1, MAML2, MAML3, MAP2, MAP6, MCM2, MDC1, MEGF9, MEIS1, METAP1D, MFHAS1, MGAT5, MINDY2, MKI67, MKRN2, MMS22L, MOB3B, MPHOSPH9, MSRB2, MTURN, MYCBP, MYO10, N4BP1, NCALD, NEDD9, NEK2, NEMP1, NEUROG1, NGFR, NHS, NID2, NIN, NLN, NOTCH2, NQO1, NR6A1, NREP, NRXN1, NSMCE1, NSMCE2, NSUN5, NUAK1, NUP107, NUP155, ONECUT1, ONECUT2, ORC1, OS9, OSBP, PAIP2B, PANK1, PAPLN, PCBD2, PCDH15, PCDH8, PEA15, PEG10, PFDN5, PGPEP1, PHC2, PLK3, PLOD2, PLXNA2, PMPCA, PODXL, POT1, PPIF, PPM1K, PPT1, PRC1, PRDM8, PRICKLE2, PRKD1, PRKN, PRMT8, PRNP, PRPF31, PRPF38A, PRTG, PSAT1, PSRC1, PTGFRN, PTGIS, PTTG1, RAB30, RAD18, RAI14, RASGEF1B, RELCH, RFX3, RFX4, RFX7, RGS16, RGS2, RGS20, RGS5, RIOX2, RNF24, ROBO2, RPL10, RPL13A, RPL15, RPL3, RPLP0, RPS11, RPS5, RPS6, RRM1, RRM2, RUBCN, RUFY2, RUNX2, S100A11, SAT1, SATB1, SAXO6, SCARB2, SCG3, SCN11A, SCUBE3, SDC4, SENP2, SERINC1, SERPINE2, SGO2, SH3BGRL3, SIPA1L2, SKIL, SLC12A2, SLC16A10, SLC18A2, SLC35A1, SLC44A1, SLC48A1, SLC6A16, SLC7A3, SLIT2, SLITRK2, SNUPN, SOX11, SOX6, SPARC, SPARCL1, SPTLC2, SRGAP3, SRRM4, ST8SIA4, STARD4, STC1, STEAP1, STIM2, STK26, STON2, STOX1, STX12, SULF1, SULT1C4, SUSD6, SYNGR1, TACC3, TAGLN, TAGLN3, TBC1D19, TBC1D9B, TCF12, TCF4, TENT5A, TEX9, TGFB2, TGFBI, TLE4, TMEM132B, TMEM132C, TMEM167B, TMEM176B, TMEM35A, TNRC6B, TOP2A, TP53INP1, TPI1, TPX2, TRAPPC2B, TROAP, TRPM3, TSC22D1, TSLIG3B, TTC27, TTK, TTLL3, TUBA1B, TUBA1C, TUBB, TUBB6, ULBP1, ULK1, UNC80, UPF1, USP11, USP5, VLDLR, VSX1, WNT3, WNT5A, WSB1, YPEL2, ZBTB1, ZC3H12C, ZC3HAV1, ZDHHC18, ZEB1, ZFP37, ZFYVE1, ZIC2, ZIC5, ZKSCAN2, ZNF154, ZNF189, ZNF226, ZNF430, ZNF439, ZNF441, ZNF480, ZNF559, ZNF799, ZSCAN30

Column: supp_gr.223313.117_Supplemental_Tables.xlsx-Table_S5-Unnamed_10
Caption: Supplemental Material
Genes (403): A2M, ABCA1, ABLIM1, ACKR3, ACOX1, ADAR, ADGRE2, AGO1, AHNAK, ALPL, AMER2, AMOT, ANK2, ANKFY1, ANO5, ANP32E, APC, APOBEC3F, ARHGAP11B, ARK2C, ARK2N, ARL4A, ARNT, ASCL1, ASPM, ASXL1, ASXL3, ATAT1, ATOSA, AURKB, AXL, B4GALT4, BIRC5, BPNT1, BTG2, CAMK2D, CAMK2N1, CBFA2T2, CCDC14, CCDC15, CCDC28A, CCN2, CCNB2, CCNG2, CCNT1, CD200, CD59, CDC25B, CDCA2, CDH11, CDH4, CDH6, CDH7, CDK5RAP1, CDKN1C, CDX2, CDYL, CENPF, CENPL, CEP70, CEP78, CGNL1, CHD7, CHP1, CHST3, CKAP2, CKAP2L, CKB, CLIP1, CLIP3, CNKSR3, COL11A1, COL9A1, COLGALT1, COQ9, COTL1, CRABP1, CRB1, CSPG5, DAB2, DCAF12, DCPS, DCX, DDAH1, DDX5, DGKB, DLL1, DLL3, DMPK, DNAJC12, DNMBP, DOCK6, DPYSL3, DSP, DST, DSTYK, DUSP6, DYNLL2, EBF1, EFNA5, EFR3A, EIF3B, EIF4ENIF1, EIPR1, ELAVL2, ELK3, ELL2, EME1, ENO1, EOGT, EPHA2, EPHB1, EPHB2, ESPL1, EZR, FAM114A1, FAM234B, FANCD2, FANCI, FASTKD4, FBN1, FGD4, FGF12, FNDC5, FOXM1, FYN, FYRD1, GAA, GAMT, GART, GLUL, GPATCH11, GPR155, GPR19, GPX8, GRIA1, GSE1, H2AZ1, H2AZ2, HEG1, HELQ, HES2, HES6, HIF1A, HJURP, HMGA2, HMGB1, HMGB2, HMGCS1, HMGN2, HMGXB4, HMMR, HOXC8, HS3ST3B1, HSP90AA1, HSP90AB1, HSPA5, HUS1, ID2, IFITM1, IGBP1, IGFBP5, IMMT, IRF2, ITFG1, ITPKB, JAM2, JRK, JRKL, KAT7, KIF11, KIF20A, KLHDC8A, KLHL28, LACTB, LARP1, LDHA, LPAR6, LRRN1, MAGEE1, MAML2, MAML3, MAP2, MAP6, MCM2, MDC1, MEGF9, MEIS1, METAP1D, MFHAS1, MGAT5, MINDY2, MKI67, MKRN2, MMS22L, MOB3B, MPHOSPH9, MSRB2, MTURN, MYCBP, MYO10, N4BP1, NCALD, NEDD9, NEK2, NEMP1, NEUROG1, NGFR, NHS, NID2, NIN, NLN, NOTCH2, NQO1, NR6A1, NREP, NRXN1, NSMCE1, NSMCE2, NSUN5, NUAK1, NUP107, NUP155, ONECUT1, ONECUT2, ORC1, OS9, OSBP, PAIP2B, PANK1, PAPLN, PCBD2, PCDH15, PCDH8, PEA15, PEG10, PFDN5, PGPEP1, PHC2, PLK3, PLOD2, PLXNA2, PMPCA, PODXL, POT1, PPIF, PPM1K, PPT1, PRC1, PRDM8, PRICKLE2, PRKD1, PRKN, PRMT8, PRNP, PRPF31, PRPF38A, PRTG, PSAT1, PSRC1, PTGFRN, PTGIS, PTTG1, RAB30, RAD18, RAI14, RASGEF1B, RELCH, RFX3, RFX4, RFX7, RGS16, RGS2, RGS20, RGS5, RIOX2, RNF24, ROBO2, RPL10, RPL13A, RPL15, RPL3, RPLP0, RPS11, RPS5, RPS6, RRM1, RRM2, RUBCN, RUFY2, RUNX2, S100A11, SAT1, SATB1, SAXO6, SCARB2, SCG3, SCN11A, SCUBE3, SDC4, SENP2, SERINC1, SERPINE2, SGO2, SH3BGRL3, SIPA1L2, SKIL, SLC12A2, SLC16A10, SLC18A2, SLC35A1, SLC44A1, SLC48A1, SLC6A16, SLC7A3, SLIT2, SLITRK2, SNUPN, SOX11, SOX6, SPARC, SPARCL1, SPTLC2, SRGAP3, SRRM4, ST8SIA4, STARD4, STC1, STEAP1, STIM2, STK26, STON2, STOX1, STX12, SULF1, SULT1C4, SUSD6, SYNGR1, TACC3, TAGLN, TAGLN3, TBC1D19, TBC1D9B, TCF12, TCF4, TENT5A, TEX9, TGFB2, TGFBI, TLE4, TMEM132B, TMEM132C, TMEM167B, TMEM176B, TMEM35A, TNRC6B, TOP2A, TP53INP1, TPI1, TPX2, TROAP, TRPM3, TSC22D1, TSLIG3B, TTC27, TTK, TTLL3, TUBA1B, TUBA1C, TUBB, TUBB6, ULBP1, ULK1, UNC80, UPF1, USP11, USP5, VLDLR, VSX1, WNT3, WNT5A, WSB1, YPEL2, ZBTB1, ZC3H12C, ZC3HAV1, ZDHHC18, ZEB1, ZFP37, ZFYVE1, ZIC2, ZIC5, ZKSCAN2, ZNF154, ZNF189, ZNF226, ZNF430, ZNF439, ZNF441, ZNF480, ZNF559, ZNF799, ZSCAN30

Column: supp_gr.223313.117_Supplemental_Tables.xlsx-Table_S5-Unnamed_17; supp_gr.223313.117_Supplemental_Tables.xlsx-Table_S5-Unnamed_18
Caption: Supplemental Material
Genes (287): ABCC4, ABHD17C, ABLIM1, ACBD3, ACBD5, ACTA2, ADD2, ADGRL3, AGPAT4, AHNAK, ALPL, AMD1, AMMECR1, ANK2, ANXA2, APLF, ARHGAP26, ARID3A, ARID5B, ARL6IP1, ASPM, ASS1, ASXL3, B2M, BCKDK, BCL2L11, BIRC5, BMP4, C3orf52, CA4, CADPS, CAPRIN2, CCNB1, CCND2, CD151, CD59, CDC27, CDH11, CDH2, CDH6, CDV3, CDX2, CENPF, CENPI, CEP70, CGNL1, CHP1, CLDN12, CLHC1, CLTC, CNKSR3, CNTNAP2, COL11A1, COL14A1, COL2A1, COLGALT2, COPS7A, CRABP1, CWC22, CXXC4, DAP3, DCLRE1C, DEAF1, DEPDC4, DHDDS, DIXDC1, DLC1, DOCK5, DPPA4, DSC3, DSP, DTX4, EBF1, EDNRB, EFNA5, EIF2B5, EIF4G2, ELOVL6, EN2, ENPP2, EPB41L4A, EPHB1, ERO1A, FABP7, FAM110B, FANCG, FGF12, FGFR1, FLRT2, FMNL2, FN1, FOXO1, FRAS1, FZD10, FZD7, GARRE1, GPCPD1, GPI, GPR157, GREB1L, GREM1, GRIA1, GRSF1, GSN, H2AJ, H2AZ1, HMGB2, HMGN2, HMMR, HNRNPA3, HNRNPF, HOMER2, HOXA10, HOXA3, HOXA9, HOXC10, HOXC6, HOXC8, HOXC9, HOXD3, HS3ST3B1, HSP90AA1, HSP90B1, IFITM1, IGF2BP3, JAM2, KIF20A, KIF21A, KIF26B, KIF5A, KNL1, KPNA2, LGR5, LHFPL6, LPAR4, LRATD2, LRIG1, LTA4H, MAML2, MANBA, MAP2, MAPK8IP2, MAST3, MAT2B, MEIS1, MFAP2, MGST1, MIEF1, MKI67, MLLT3, MPPED2, MRPL38, MTURN, MYO9A, MYOF, MZT1, NAA15, NARF, NCALD, NEK2, NELL2, NHSL1, NIFK, NOB1, NOTCH2, NR6A1, NRIP3, NRP2, NTM, NUDT3, ORAI2, PAX6, PAX8, PAXX, PBX3, PCDH15, PCDH19, PCDH8, PDLIM1, PDLIM5, PHLPP2, PLCH1, PLD5, PLEKHA5, PLP1, PMM2, PMP22, POU3F2, PPIA, PPP1CC, PPP3CA, PRICKLE1, PRKCA, PRKN, PRTG, PRUNE1, PSMD2, PSRC1, PTPN14, PYCR1, RACGAP1, RETREG2, RFTN2, RFX5, RGS20, RGS5, RNF169, RPL10, RPL13A, RPL3, RPL4, RPLP0, RPS19BP1, RUNX2, RUVBL1, S100A10, S100A11, SALL1, SALL3, SALL4, SAT1, SDE2, SEMA6D, SERPINE2, SFRP1, SFRP2, SGO1, SHKBP1, SIRT3, SKAP2, SKIDA1, SLC16A10, SLC25A12, SLC25A5, SLC37A3, SLC4A7, SLC6A15, SLIT2, SLITRK2, SLITRK4, SORBS2, SOX4, SOX9, SPARC, SRPK1, SS18L1, ST8SIA1, STC1, STEAP1, STMN1, SULF2, TARDBP, TBL1XR1, TENT5A, TGFBI, TJP2, TLE4, TMEM150C, TMSB4X, TNC, TOP2A, TP53BP2, TPR, TPX2, TRPM3, TSC22D1, TUBB, TUBB6, UBE2G1, UBL3, UQCC5, USP44, UTP3, VANGL1, WDR59, WNT5A, XKR4, YWHAZ, ZC3HC1, ZDHHC18, ZFP62, ZIC2, ZIC5, ZMYM1, ZNF329, ZNF611, ZSCAN32

Column: supp_gr.223313.117_Supplemental_Tables.xlsx-Table_S5-Unnamed_24
Caption: Supplemental Material
Genes (333): ABCA1, ACADSB, ACTG1, ADD3, ADGRG1, ADGRV1, AFAP1, AGK, AGO1, AHCYL1, ALYREF, ANK2, ANK3, ARL4A, ATCAY, ATG14, ATG7, ATP5F1D, ATP6V0A1, ATP6V1A, ATP6V1E1, B3GALT2, BICD1, BIRC5, BLOC1S3, BMPR1B, BOLA2B, BRCA2, C15orf40, C4orf36, CADM1, CADPS, CALM2, CARF, CBFA2T2, CBLB, CCDC174, CCDC88A, CCNG2, CCNT1, CD200, CD96, CDK13, CDKN1C, CDV3, CELF4, CENPF, CEP170, CHN1, CLDND1, CLIC4, CLSTN2, CLVS2, CNTN4, COTL1, CRABP1, CRMP1, CRX, CSRNP2, CXADR, DAAM1, DCAF6, DCC, DCLRE1C, DCX, DDX5, DENND6B, DGKB, DIP2C, DLL3, DNAAF2, DNAJB11, DOP1B, DST, DTX4, DYNC1H1, EBF1, EBF2, EBF3, EDNRB, EIF2A, EIF2B5, ELAPOR1, ELAVL2, ELAVL3, ELAVL4, ELMO1, ELOVL5, EPS8L1, ESRRG, ETFB, ETHE1, FAM111B, FAM168A, FAM171B, FAM227A, FAM234B, FBXO30, FBXO36, FGD1, FMC1, FMN1, FMN2, FNBP1L, FNDC5, FSTL4, GALNTL5, GLCE, GLO1, GLRX, GNG2, GNG3, GPC2, GPR180, GREB1L, GSE1, GSKIP, GXYLT1, H3-5, HAGH, HAX1, HECW2, HES6, HK2, HOXB5, HPCAL1, HS3ST3B1, HSPA13, IMP4, INA, IP6K2, ITGA1, IVNS1ABP, JAM2, JUND, KALRN, KCP, KGD4, KIDINS220, KIF3B, KIF5A, KIF5C, KLF7, KLHL35, KMT2D, LCMT1, LDB2, LIN28A, LMAN2L, LRRC4, LTBR, LYPLA1, LYSMD3, MAN2A2, MAP1A, MAP1LC3C, MAP2, MAP6, MAPK6, MAPRE2, MDGA1, MEGF11, MICAL1, MIER1, MIGA1, MLLT11, MOB1A, MPIG6B, MPV17L, MT1F, MT1X, MTERF2, MTMR6, MYL5, MYO1B, MYT1L, NAPG, NASP, NCALD, NCAM1, NDUFB1, NDUFV2, NECAP1, NEFM, NEUROD1, NEUROD4, NEUROG1, NFASC, NGFR, NHLH1, NKAIN4, NKAPD1, NOVA1, NPIPB11, NPIPB13, OLFM1, ONECUT1, ONECUT2, ORAI2, P2RX3, PCGF6, PEAK3, PGM2L1, PHLDA1, PIK3R3, PKD1, PLCH1, PLEKHA8, PLEKHB2, PLP1, PPM1A, PPP1R14C, PPP1R17, PRELID3B, PROX1, PTPRD, PTPRF, PUM2, QKI, RAB3C, RAB3D, RAB6B, RAPGEF5, RASGEF1B, RBFOX2, RBP1, RC3H2, RCC2, RCOR2, RERG, RGS16, RGS4, RHOU, RND3, RNF11, RNF113A, RNF24, ROBO1, RPP25L, RTN1, RTN4, RUFY3, RUNX1T1, RUVBL1, S1PR1, SAP130, SARNP, SCG3, SCRN1, SCUBE3, SEC11C, SEL1L, SEMA5B, SEMA6A, SEMA6B, SEMA6D, SERBP1, SERF1B, SFRP2, SGCB, SH3BGRL2, SH3BGRL3, SIK2, SLC25A18, SLC25A36, SLC28A2, SLC35A2, SLC43A2, SLC4A1AP, SLIRP, SLITRK2, SMIM14, SMO, SNCG, SORCS1, SOX11, SOX13, SOX4, SP4, SPATA13, SRRM4, ST18, ST3GAL5, ST7, ST8SIA3, STMN1, STMN2, SUSD6, SUZ12, SYT1, SYT4, TACC2, TAF13, TAGLN3, TBC1D24, TCHP, TERF2IP, THUMPD3, TMEM212, TMSB4X, TOB1, TP53INP2, TPD52, TRAF4, TRIM62, TRIM73, TRMT9B, TRO, TSC1, TUBB2B, TUBB3, TULP4, TUSC3, ULBP1, VAT1, VIM, VPS39, VXN, WASHC3, WDFY1, XYLT1, ZC3HC1, ZDHHC18, ZDHHC2, ZEB1, ZEB2, ZFHX3, ZFTA, ZGRF1, ZNF16, ZNF274, ZNF514, ZNFX1

Column: supp_gr.223313.117_Supplemental_Tables.xlsx-Table_S5-Unnamed_25
Caption: Supplemental Material
Genes (334): ABCA1, ACADSB, ACTG1, ADD3, ADGRG1, ADGRV1, AFAP1, AGK, AGO1, AHCYL1, ALYREF, ANK2, ANK3, ARL4A, ATCAY, ATG14, ATG7, ATP5F1D, ATP6V0A1, ATP6V1A, ATP6V1E1, B3GALT2, BICD1, BIRC5, BLOC1S3, BMPR1B, BOLA2B, BRCA2, C15orf40, C4orf36, CADM1, CADPS, CALM2, CARF, CBFA2T2, CBLB, CCDC174, CCDC88A, CCNG2, CCNT1, CD200, CD96, CDK13, CDKN1C, CDV3, CELF4, CENPF, CEP170, CHN1, CHN2, CLDND1, CLIC4, CLSTN2, CLVS2, CNTN4, COTL1, CRABP1, CRMP1, CRX, CSRNP2, CXADR, DAAM1, DCAF6, DCC, DCLRE1C, DCX, DDX5, DENND6B, DGKB, DIP2C, DLL3, DNAAF2, DNAJB11, DOP1B, DST, DTX4, DYNC1H1, EBF1, EBF2, EBF3, EDNRB, EIF2A, EIF2B5, ELAPOR1, ELAVL2, ELAVL3, ELAVL4, ELMO1, ELOVL5, EPS8L1, ESRRG, ETFB, ETHE1, FAM111B, FAM168A, FAM171B, FAM227A, FAM234B, FBXO30, FBXO36, FGD1, FMC1, FMN1, FMN2, FNBP1L, FNDC5, FSTL4, GALNTL5, GLCE, GLO1, GLRX, GNG2, GNG3, GPC2, GPR180, GREB1L, GSE1, GSKIP, GXYLT1, H3-5, HAGH, HAX1, HECW2, HES6, HK2, HOXB5, HPCAL1, HS3ST3B1, HSPA13, IMP4, INA, IP6K2, ITGA1, IVNS1ABP, JAM2, JUND, KALRN, KCP, KGD4, KIDINS220, KIF3B, KIF5A, KIF5C, KLF7, KLHL35, KMT2D, LCMT1, LDB2, LIN28A, LMAN2L, LRRC4, LTBR, LYPLA1, LYSMD3, MAN2A2, MAP1A, MAP1LC3C, MAP2, MAP6, MAPK6, MAPRE2, MDGA1, MEGF11, MICAL1, MIER1, MIGA1, MLLT11, MOB1A, MPIG6B, MPV17L, MT1F, MT1X, MTERF2, MTMR6, MYL5, MYO1B, MYT1L, NAPG, NASP, NCALD, NCAM1, NDUFB1, NDUFV2, NECAP1, NEFM, NEUROD1, NEUROD4, NEUROG1, NFASC, NGFR, NHLH1, NKAIN4, NKAPD1, NOVA1, NPIPB11, NPIPB13, OLFM1, ONECUT1, ONECUT2, ORAI2, P2RX3, PCGF6, PEAK3, PGM2L1, PHLDA1, PIK3R3, PKD1, PLCH1, PLEKHA8, PLEKHB2, PLP1, PPM1A, PPP1R14C, PPP1R17, PRELID3B, PROX1, PTPRD, PTPRF, PUM2, QKI, RAB3C, RAB3D, RAB6B, RAPGEF5, RASGEF1B, RBFOX2, RBP1, RC3H2, RCC2, RCOR2, RERG, RGS16, RGS4, RHOU, RND3, RNF11, RNF113A, RNF24, ROBO1, RPP25L, RTN1, RTN4, RUFY3, RUNX1T1, RUVBL1, S1PR1, SAP130, SARNP, SCG3, SCRN1, SCUBE3, SEC11C, SEL1L, SEMA5B, SEMA6A, SEMA6B, SEMA6D, SERBP1, SERF1B, SFRP2, SGCB, SH3BGRL2, SH3BGRL3, SIK2, SLC25A18, SLC25A36, SLC28A2, SLC35A2, SLC43A2, SLC4A1AP, SLIRP, SLITRK2, SMIM14, SMO, SNCG, SORCS1, SOX11, SOX13, SOX4, SP4, SPATA13, SRRM4, ST18, ST3GAL5, ST7, ST8SIA3, STMN1, STMN2, SUSD6, SUZ12, SYT1, SYT4, TACC2, TAF13, TAGLN3, TBC1D24, TCHP, TERF2IP, THUMPD3, TMEM212, TMSB4X, TOB1, TP53INP2, TPD52, TRAF4, TRIM62, TRIM73, TRMT9B, TRO, TSC1, TUBB2B, TUBB3, TULP4, TUSC3, ULBP1, VAT1, VIM, VPS39, VXN, WASHC3, WDFY1, XYLT1, ZC3HC1, ZDHHC18, ZDHHC2, ZEB1, ZEB2, ZFHX3, ZFTA, ZGRF1, ZNF16, ZNF274, ZNF514, ZNFX1

Column: supp_gr.223313.117_Supplemental_Tables.xlsx-Table_S5-Unnamed_33
Caption: Supplemental Material
Genes (440): AAAS, ABCA1, ACVR2A, ADA2, ADD2, AEN, AGO4, AK9, AKAP6, AKR1C1, ALKBH5, ALPL, AMD1, ANK2, ANK3, ANP32E, AOPEP, AP4B1, APOBEC3A, ARK2C, ARL16, ASXL3, ATAD2, ATCAY, ATL3, ATP5F1D, ATP5MF, B4GALT3, BACH2, BAG4, BASP1, BAZ2B, BCOR, BIRC5, BORA, BPHL, BRCA2, C19orf25, C8orf33, CADPS, CALM1, CANT1, CAP1, CASD1, CBX5, CCDC137, CCDC191, CCDC88A, CD47, CD96, CDC6, CDCA7, CDK1, CDKN1C, CDS2, CENPF, CENPN, CENPU, CEP170, CEP250, CERS2, CHEK2, CHRM3, CIT, CKAP2, CKS1B, CLASP2, CMIP, CNST, CNTN2, CNTNAP2, COMMD4, COPA, CORO1C, CPEB4, CPT1A, CRABP1, CRMP1, CRX, CSMD3, CSNK1G1, CXADR, CYP3A5, DAAM1, DAXX, DCC, DCHS1, DCHS2, DCX, DDX23, DDX24, DENND5B, DENND6B, DNAAF5, DNAJC5B, DNER, DPYSL3, DSG3, DST, DTL, DTX4, E2F2, EBF1, EBF2, EBF3, EDIL3, EED, EHBP1, EIF4A2, ELAPOR1, ELAVL2, ELAVL3, ELAVL4, ELMO1, EP300, EPB41L4A, EPS8L1, ERC2, EZR, FAM13C, FAM171B, FAM227B, FANCA, FBLIM1, FBXO5, FLCN, FMNL2, FMNL3, FRRS1L, FSD1L, FSIP2, FSTL4, GALNTL5, GBP4, GDAP2, GDI1, GET3, GFRA1, GINS1, GLRX, GNG12, GNG2, GNG3, GPC3, GPR157, GRIA2, GSE1, H2AZ1, H3-5, H4C3, HEG1, HELLS, HES6, HIP1R, HMGA1, HMGB1, HMGB2, HMGN2, HPCAL1, ID2, ID3, IFITM3, IFNLR1, IMPA1, INSIG1, INSM1, INTS7, ISOC1, ITGA2, KALRN, KANSL1L, KAT5, KBTBD12, KCNA7, KCNH8, KCNJ15, KCTD10, KCTD20, KIDINS220, KIF11, KIF15, KIF1A, KIF2C, KIF4A, KIF5A, KIF5C, KLF7, KLHL24, KLHL28, KNTC1, L1CAM, L1TD1, LAIR1, LAMC1, LANCL3, LEMD3, LIMCH1, LIN7A, LMO4, LRCH2, LRP2, LRRN3, LTBR, MACC1, MAF, MAGI1, MALL, MAP2, MAP3K7, MAP6, MAPK1IP1L, MAPRE2, MAPT, MCM10, MIS18BP1, MKI67, MLLT11, MMP16, MMS22L, MOB1A, MRM3, MTMR4, MTMR7, MUC20, MXRA7, MYO1B, MYT1, MYT1L, N4BP2L2, NAIP, NASP, NAV1, NBEA, NCAM1, NCAPD3, NCAPG, NCKAP5, NDC80, NDRG4, NDUFA3, NECAB1, NEDD9, NEFM, NEUROD4, NF1, NFASC, NGFR, NHLH1, NHLH2, NINL, NIPSNAP1, NOB1, NOL4L, NOLC1, NOVA1, NPAT, NPIPA3, NR1I3, NREP, NRP1, NT5DC1, NUAK1, NUMB, NUSAP1, ODF2, OMD, ONECUT1, ONECUT2, OPTN, ORMDL2, P2RX3, PABPC3, PCDH9, PCGF6, PCSK2, PDLIM5, PEAK3, PEX2, PGM2L1, PHLDA1, PHYHIPL, PIK3C3, PLAAT3, PLAT, PLEKHA6, PLEKHD1, PLK4, PLXNA2, POC1A, PPP1R12B, PRC1, PRCP, PRKCA, PRMT8, PRPF4, PRR11, PSAT1, PSD3, PTBP2, PTMS, PTN, PTPRG, PTPRS, PUM2, RAB18, RAB27A, RAB31, RAB6C, RAB6D, RACGAP1, RAD21, RAD51AP1, RAP1A, RASGEF1B, RBFOX2, RBM5, RBM6, RBP1, RERG, RFC1, RGMB, RGSL1, RNASEH2A, RNF152, ROBO1, ROBO2, RPS6KA2, RTN1, RTN4, RUFY3, RUNX1T1, SACK1D, SAE1, SAMD8, SCG3, SCN3A, SCN3B, SDCCAG8, SEC61A2, SELENON, SEMA3E, SEMA6A, SEMA6B, SENP7, SEPTIN10, SEPTIN3, SEPTIN6, SERF1A, SERF1B, SERINC1, SERTAD2, SFT2D2, SGIP1, SGSM1, SHROOM1, SLC25A18, SLC28A2, SLC38A9, SLC43A2, SLC7A14, SLIRP, SMIM12, SNAP25, SNAP91, SNCG, SNRNP27, SOX11, SOX4, SPAG5, SPARC, SPINK9, SRGAP3, SRRM4, SSBP3, SSRP1, ST18, ST7, STK10, STMN1, STMN2, SUCO, SYT1, SYT4, TACC2, TAGLN3, TAOK3, TARBP2, TBC1D1, TBC1D31, TDRP, TECPR1, TERF2IP, THSD7A, TMED3, TMEM132B, TMEM176B, TMEM178A, TMPO, TMSB4X, TOGARAM2, TP53BP1, TPX2, TRIM36, TRMT9B, TSPAN7, TTC3, TTC39B, TTK, TUBA1B, TUBB2B, TUBB3, TXNDC12, UNC79, UPF3A, UVRAG, VASH2, VAT1, VPS4A, VXN, WNT5A, XKR4, XKR9, YAF2, ZBTB1, ZBTB18, ZBTB6, ZBTB8B, ZC2HC1A, ZCCHC2, ZGRF1, ZIC2, ZIC4, ZNF254, ZNF317, ZNF429, ZNF461, ZNF592, ZNF711, ZNF91, ZSCAN25
